Source: Rummagene, which extracts columns of genes from supplementary tables. Genes are given as human symbols even where the study used another organism, and not in the table's order.

Genes (55): F3 ATP2B1 CAPZA2 PFN1 CAP1 PLAUR BSG APOA1 ITGAV GNB1 RAC1 COL1A1 GNAI2 TF YWHAZ AP2M1 SERPINC1 EHD1 F2 ITGA2 TUBA4A F5 GNAI1 STX4 TLN1 PRKAR1A CAV1 MAPK1 FLNA FN1 SLC16A3 CD63 RHOA GNA11 ITGA5 WDR1 GNAS SERPINE1 PRKAR2A CD47 EHD2 HSPA5 CALM1 CDC42 A2M HBB ITGB1 VCL APOB RAP1B CFL1 SERPINF2 COL1A2 GNA13 CAPZB
Column: zjev-8-1585163.nxml--Gene_name
Caption: up-regulation of proteins involved in “haemostasis” and its sub-pathway “platelet activation, signalling and aggregation”. **Table 2**  List of EV-associated proteins of the pathway haemostasis (1) and platelet signalling, activation and aggregation (2)ITGB1CD63BSGSLC16A3CD47PRKAR2ARAC1CALM1ITGAVGNASGNAI2GNB1A2MATP2B1F3RAP1BCDC42APOBGNA13PFN1GNA11ITGA5F2RHOAGNAI1EHD2PLAURCOL1A2SERPINE1CFL1F5APOA1AP2M1CAV1ITGA2STX4CAP1YWHAZFLNASERPINC1HBBWDR1MAPK1CAPZA2COL1A1TLN1SERPINF2PRKAR1AHSPA5CAPZBVCLEHD1TFTUBA4AFN1

Paper: PMC6407597
